Paper: PMC9873803
Gene lists read by software from the paper's tables and supplementary files (Rummagene). Names were converted to human gene symbols, whatever the organism studied; row order is not kept.

Column: 41421_2022_491_MOESM4_ESM.xls-Zygote_stage-Supplementary_Table_3_Lists_of_de_novo_expressed_prime-state_proteins
Caption: between transcriptome and proteome was also generally low during human pre-implantation development (Supplementary Fig. **S3**)  Supplementary Table S3
Genes (298): ABI1, ACIN1, ACYP1, ADD1, AGPAT2, AKAP8, ALOXE3, AMFR, AOX1, APBA2, ARHGAP11A, ARHGAP33, ARHGAP44, ARHGEF16, ARID3B, ARL8B, ATAD1, ATP13A1, ATP9B, ATXN1, BABAM1, BAG2, BDP1, BLOC1S3, BPHL, BRI3, BTF3L4, BZW1, C6orf52, CAPN7, CAPRIN1, CCDC18, CCDC69, CCNB2, CDC20, CDC37L1, CDH3, CDK13, CDK16, CENPF, CEP164, CFAP251, CHTOP, CKAP4, CLIC1, CNOT8, CNRIP1, CNTLN, COA1, COPRS, CORO1B, CPPED1, CRBN, CREBBP, CTDP1, CUX1, DAG1, DCAF6, DCLK2, DDHD1, DDX17, DERA, DHX16, DHX32, DHX9, DNAH3, DNAJC16, DTX2, DUSP14, DYNC2H1, EGFL6, EI24, EIF3M, EIF4A3, EIF5A, ELOVL4, EMC3, ENOPH1, ENOSF1, EPB41L5, ERCC6, ESYT2, EXOSC2, FAM135A, FAM161A, FAT2, FHOD1, FLCN, FLT1, GAB1, GALNT18, GAR1, GBP6, GCH1, GLDN, GNB4, GNG12, GOLGA2, GOSR2, GPCPD1, GPLD1, GPN1, GTPBP10, HAUS5, HECW2, HNRNPU, HSBP1, HTATIP2, HTATSF1, IAH1, IGF1R, INO80D, IPO9, IQCE, IRAG1, ITPK1, JAM3, JMY, KANK1, KAT6A, KBTBD2, KIF1A, KMT2A, KPNA3, LACTB2, LANCL2, LIG1, LRWD1, LSR, LTN1, LYPLAL1, MASTL, MCTP1, MCTS1, MDN1, MED25, METTL9, MID1, MIF4GD, MIMS1, MKI67, MPC2, MPST, MRPL17, MRPL49, MRPS26, MTFR1, MTMR1, MYADM, MYT1L, NCKAP5, NCOA4, NEB, NEBL, NF2, NIN, NME7, NOC3L, NUB1, NUP155, NUP98, NWD2, OARD1, OGT, PARD3, PARP12, PAX8, PCGF6, PDCD10, PECAM1, PELO, PEX1, PIM3, PLEKHM2, PNN, POC1A, PPM1E, PPM1N, PPP1R14C, PPTC7, PREX1, PRKAG1, PRRC2C, PTBP1, PTDSS2, PTPN13, PTPN4, RAB11FIP2, RAB1A, RAB30, RAB35, RABGGTA, RABGGTB, RACGAP1, RALGAPB, RANBP17, RASGRF1, RBBP7, REEP4, RELT, RFC3, RLF, RNF138, RNF214, ROBO1, ROBO4, RPL38, RPLP0, RPS23, RPS26, RPS6KB1, SAA1, SAXO6, SCOC, SCRN3, SCYL2, SENP8, SERINC1, SF3B2, SIK3, SKP2, SLC16A1, SLC1A5, SLC25A14, SLC35A4, SLC39A14, SLC4A7, SMARCA5, SMC2, SMC4, SMG6, SMPD3, SNRNP70, SNRPD1, SORT1, SOX15, SPATA7, SPTLC1, SRSF4, STK33, STMN1, STX16, SUB1, SUFU, SURF4, SYNGR2, TACC2, TAF10, TAF8, TBC1D14, TEX15, TGFBR1, TJP1, TLE2, TMEM14C, TMEM201, TMX4, TNPO3, TP53BP2, TP63, TRIM36, TRIP11, TRMT61B, TSGA10, TSTD2, TWIST1, TYW2, UBE2D2, UNG, UPF1, UPF2, UPP1, URM1, USP2, USP32, VPS13B, WBP4, WDR11, WDR37, WDR62, WNK1, WTAP, XPNPEP1, YEATS4, YIF1A, YPEL5, YTHDF3, YY1, ZBED4, ZBTB40, ZC3H11A, ZNF142, ZNF202, ZNF518B, ZNF654, ZNF90, ZPR1, ZYG11A

Column: 41421_2022_491_MOESM4_ESM.xls-2_cell_stage-Gene_name
Caption: between transcriptome and proteome was also generally low during human pre-implantation development (Supplementary Fig. **S3**)  Supplementary Table S3
Genes (325): AACS, ABAT, ACOX3, ADAM19, ADNP, AEBP2, AFG2A, AK9, ALAD, AMBRA1, ANAPC1, ANKRD11, ANKRD17, ANO6, ANP32B, APC, API5, ARFGEF1, ARFGEF2, ARHGAP18, ARIH2, ARL1, ARL6IP1, ARPC1A, ARPP19, ASAP2, ASPM, ATPAF1, AURKAIP1, BAIAP2, BCAR1, BCR, BLM, BMP15, BOD1L1, C2CD3, C5orf34, CAMTA2, CASC3, CBX2, CCDC186, CCDC34, CD109, CD163L1, CD36, CDC6, CDH12, CENPH, CEP43, CEP89, CFAP54, CGNL1, CHD2, CHERP, CHMP7, CIZ1, CLTCL1, CNKSR2, CNTRL, COL23A1, COL6A6, CORO1C, COX7C, CRYBG3, CSTF1, CSTF3, CUEDC1, CUL2, CYFIP1, CYP20A1, DDI2, DDX28, DDX42, DDX47, DES, DHTKD1, DHX33, DHX38, DHX57, DNAAF9, DNAJC1, DRC4, DZIP3, EDC4, EEA1, EID3, EIF2D, EIF3H, EMC8, EPM2AIP1, EPN1, EPS15, ERC1, ESYT3, EXOC5, EXOC6, FABP3, FAM117A, FAM220A, FAM227B, FAM53A, FBXO3, FBXO43, FGD6, FKBP6, FLOT1, FNTA, FTCD, GABPB1, GARRE1, GCC2, GLTP, GLUL, GLYATL1, GNA13, GOLPH3, GSK3B, GSTZ1, HAGH, HAP1, HAUS8, HDGFL1, HEATR6, HECTD3, HIP1R, HIRIP3, HMCN1, HMGA1, HNRNPAB, HNRNPH1, IDS, IER3IP1, IFT25, IL4R, IMPACT, INVS, IRF2BP2, ISCA1, ITCH, ITGAE, ITPA, JMJD6, KAT5, KCTD3, KDM1A, KDM2B, LAMTOR2, LAPTM4B, LATS1, LGI2, LHX8, LIG4, LIMK2, LMO7, LOXHD1, LPCAT4, LPIN2, LRIG2, LRRC7, LRRCC1, MAP4K4, MAP7, MAPK3, MAPKAP1, MARCKSL1, MBD2, MCRS1, ME1, ME2, MED12L, MICU1, MOB1B, MOSPD2, MRPL38, MRPS17, MTERF3, MTRF1L, MYG1, MYO18A, MYO1E, MYOCD, MYZAP, MZT2A, NAMPT, NCALD, NCOR2, NDUFA11, NDUFA12, NDUFAF5, NDUFB7, NECAP2, NEFH, NLK, NRAS, NRCAM, NSDHL, NSUN2, NUP35, NUP37, NUP43, NUP85, ODF2, OPALIN, OSBP2, OTUD5, PABPN1L, PBX2, PCF11, PDLIM2, PEPD, PEX16, PEX5, PFKP, PGGT1B, PHAF1, PHF12, PHIP, PICK1, PIGK, PIK3R4, PKP4, PLXNA4, PNPT1, POLI, PPP1R15B, PPRC1, PRKAA1, PRR15, PRR36, R3HDM2, RAB10, RAB4A, RAD54L2, RADIL, RAPH1, RBM26, RBSN, REXO1, RFC1, RICTOR, RNASE4, RNF121, RNF135, RPE, RPS6KA6, RTN3, RUFY1, SACK1D, SAFB2, SAMD14, SAP30, SARNP, SART1, SBF2, SCAF11, SDHC, SEC13, SEC61G, SENP2, SF3B1, SH2B1, SH3GL1, SIK2, SLC16A10, SNRPG, SPCS1, SQSTM1, SRP19, SRRM1, SRSF7, STAM2, STOX1, STRIP1, STRN4, SUDS3, SUSD6, SVIP, TAB1, TENM4, THBS4, TIAM1, TIGD7, TMEFF2, TMEM59, TP53BP1, TRAPPC2L, TRIP12, TRMT2B, TUBA4B, TXLNG, UBE2H, UBE2N, UBR1, ULK1, UNC13B, USH2A, USP16, UXS1, VIL1, VPS72, WDR41, WDR70, WDR76, WWC3, XPOT, XRN2, YBX3, YEATS2, ZBTB17, ZBTB8B, ZDBF2, ZFYVE9, ZNF223, ZNF234, ZNF239, ZNF44, ZNF512, ZNF541, ZNF561, ZNF571, ZNF609, ZNF662, ZNFX1, ZRANB3, ZSWIM8

Column: 41421_2022_491_MOESM4_ESM.xls-4_cell_stage-Gene_name
Caption: between transcriptome and proteome was also generally low during human pre-implantation development (Supplementary Fig. **S3**)  Supplementary Table S3
Genes (200): ABCC1, ABCC6, ACIN1, ACTR1A, ACTR1B, ALDH5A1, AMFR, APBA2, APPL1, ARF6, ARFGAP2, ARHGAP33, ARL13B, ATG16L1, ATP13A1, ATRNL1, ATXN2L, AUH, BAG5, BPHL, BRK1, C2orf76, CADPS2, CAPN12, CBX3, CCDC102B, CCNB1, CDK5RAP2, CFAP251, CFD, CHD1, CHD3, CLIP1, CMC2, CNOT8, CNPY2, COBLL1, COTL1, CSGALNACT1, CTNNA2, CTSL, CUL4B, DDR1, DDX20, DDX24, DERA, DHFR, DHX29, DNAH17, DNMBP, DUS1L, DYRK1A, EBF1, EEF1A2, EIF1AX, ELAVL2, EMD, EPS8, ERH, EVL, FAF1, FAHD1, FAHD2B, FAM131A, FAM161A, FANCD2, FBXW9, FGF9, FIP1L1, FN3KRP, FOSL2, FUS, GIGYF1, GPALPP1, GPCPD1, GPHRA, GRN, GTF3A, GTPBP10, GUF1, HERC5, HMGB2, HNRNPC, HNRNPR, HTATIP2, IFT81, IGFBP3, IGHMBP2, IPO13, IWS1, JAG2, KAT6B, KCTD20, KIF20A, KIFC1, KRIT1, LAMTOR4, LIAS, LIG3, LTN1, LYAR, LYPLAL1, LZTFL1, MAL2, MAP3K12, MAP7D3, MCM5, MDN1, MID1, MKNK2, MMS22L, MON2, MORF4L1, MPHOSPH10, MRPL47, MT1X, MTFR1, MTMR2, MTSS1, NDUFAF3, NECAP1, NELL1, NOS2, NUDT16, NUMA1, NUP205, NUP62, OSBPL1A, OSTF1, OTUD3, OXT, PARVG, PCDH15, PCLO, PCM1, PEX1, PIGU, PIP4K2A, POLR2H, PON1, PPIP5K2, PPP1R13B, PPP4R1, PRAP1, PREX1, PRP4K, RAB11FIP2, RAB23, RAB35, RABGAP1L, RARRES2, RBM10, RNF180, RPA3, RPL35, RPS15A, RUSC1, SCYL3, SEMA5A, SERPINF1, SF3A3, SH3BP5L, SLC9A6, SMG1, SORT1, SPECC1L, SRP54, SRSF4, SSR4, STK24, STK38, SUPT3H, TACO1, TBC1D23, TDRD7, TFAM, TMEM179B, TMEM245, TMEM256, TMEM70, TMPO, TOM1L1, TRIM3, TRIM50, TRPC4AP, TUBB3, UBXN4, UCMA, UNKL, UQCR10, URM1, VPS25, VPS45, VSIG10L, WDFY3, WDSUB1, YTHDC2, ZC3H14, ZNF90, ZPR1

Column: 41421_2022_491_MOESM4_ESM.xls-8_cell_stage-Gene_name
Caption: between transcriptome and proteome was also generally low during human pre-implantation development (Supplementary Fig. **S3**)  Supplementary Table S3
Genes (65): AGFG1, ANK3, APOC1, AQR, ASTN2, ATG7, BCR, CAPRIN2, CDC27, CEP164, CPEB1, CUL2, DENND1A, DNA2, EMC4, EPCAM, ERCC2, ESF1, EXOC2, FAM117B, G3BP2, GAR1, GOLGA4, GOSR2, IFT46, INVS, ITGA6, KDM3B, KMT2B, LAMA5, LANCL2, LRRFIP2, MICU1, MTHFSD, NAGA, OLFM4, PHTF1, PIM3, PLXNA4, PRKCI, PTPN11, R3HDM2, RAD17, RHOBTB3, RNASEH2C, RNPS1, SCML2, SCOC, SH3GL3, SHPRH, SLC2A8, SMC1B, SRP9, SUCO, TAF8, TANC2, TARDBP, TMSB10, TRERF1, TUBG1, TXLNG, VPS41, VPS8, WTAP, ZNF223

Column: 41421_2022_491_MOESM4_ESM.xls-Morula_stage-Gene_name
Caption: between transcriptome and proteome was also generally low during human pre-implantation development (Supplementary Fig. **S3**)  Supplementary Table S3
Genes (192): ABHD14B, ACAD8, AEBP2, AGO1, AGPAT1, ARID4B, ARL13B, ARMC6, ARPC2, ASPM, ASXL1, ATG3, ATP6V1E1, BCORL1, BIK, BRWD1, BSG, BUB3, CBX3, CCDC124, CDK1, CDKL5, CDS2, CLPB, CNOT11, COIL, COPG1, COPRS, COPZ1, COTL1, CRELD2, CRK, CTNNA1, CUL1, DDX42, DHRS7B, DNAH12, DUT, DYRK1A, EDN1, EIF2A, EIF2B5, EIF3H, EIF3J, EIF4G2, ENAH, ERGIC3, FAM135A, FBXL3, FEZF2, GBE1, GFM1, GGNBP2, GNPAT, GOLGA5, GPT2, GRN, HBS1L, HELZ, HERC1, HERC5, HMGB2, HNRNPAB, HNRNPC, HNRNPD, HNRNPDL, HNRNPH3, HTT, IFT172, IQGAP1, KAT5, KDM2B, KIAA2013, KLHDC8B, KLHL18, KLHL7, KLK10, LAMC1, LGMN, LSM5, MAGT1, MAP1B, MAP2K2, MAPK6, MBD2, MCM2, MCPH1, MEX3B, MIEN1, MISO1, MMS22L, MRPL41, MRPL43, MRPS22, MTX2, NADSYN1, NAV3, NCLN, NFU1, NME7, NOLC1, NPC1, NUMA1, NUP214, OSBPL1A, OSCP1, OTUD3, PDPR, PDXP, PEX14, PHEX, PMPCA, PNN, POLG, POLG2, PPP2R2A, PPTC7, PRPH, PSMC4, PSMD11, PTBP2, PTPMT1, PUF60, RAB35, RALB, RAPH1, RBL2, RNF170, RNF34, RPA1, RPF2, RPL10, RPL12, RPL15, RPL18A, RPL27, RPL27A, RPL30, RPL31, RPL36A, RPL36AL, RPL37A, RPL8, RPS20, RPS28, RRM2, SDAD1, SEC23IP, SH3GLB1, SIL1, SLC25A12, SLIRP, SMYD2, SNRPA1, SNRPD2, SNRPD3, SNRPF, SNX30, SPAG9, SRP54, STMN1, STRN4, STX4, TBCA, TCHH, TM9SF2, TMED2, TMEM201, TOMM40, TRAPPC2L, TRPC4AP, TSTD2, TUBA1C, TUBB4B, TWF1, UBE2C, UBL5, UBR1, UBR2, UBR4, UFSP2, USP24, VPS29, WBP4, WDR44, YBX1, YY1, ZBTB1, ZC3H15, ZIM3, ZNF503, ZWINT

Column: 41421_2022_491_MOESM4_ESM.xls-Blastocyst_stage-Gene_name
Caption: between transcriptome and proteome was also generally low during human pre-implantation development (Supplementary Fig. **S3**)  Supplementary Table S3
Genes (86): AGK, ALDH16A1, ARF5, ASTL, ATG16L1, ATP6AP2, ATP6V1F, B3GNT2, C1orf52, CAMSAP2, CBX4, CCDC66, CDA, CDK7, CIRBP, COG7, DCUN1D1, DDX43, DNPEP, EDC4, EIF3D, ENOSF1, ERC1, ESF1, EXOC5, FAT1, FSCN1, GABARAPL2, GEMIN4, GET4, GNAI2, GNL1, GPCPD1, HAUS4, HDAC5, IFI30, JMY, KCTD2, KLHL15, KPNA1, LAPTM4B, MAP4K4, MAPK3, MCM5, NAGK, NDUFA5, NGLY1, NOC3L, NUP205, P3H1, PCLO, PDCL, PGM3, PLBD1, PPCDC, PSMB2, PSMD6, PTPN11, RB1CC1, RBM26, RHEB, RMND1, RPL23, RPLP1, RPS26, RTN4IP1, SCPEP1, SERBP1, SERPINF1, SF3A3, STK10, SUCO, SUFU, TET3, TMSB10, TRAPPC8, TUBGCP3, UBAP2, UBE2T, USP8, WDFY3, WDR37, ZBTB10, ZC3H11A, ZNF577, ZNFX1
